Gene lists read by software from the paper's tables and supplementary files (Rummagene). Names were converted to human gene symbols, whatever the organism studied; row order is not kept.

Genes (20): STARD3NL, CCDC170, CTNNB1, MEF2C, ESR1, ARHGAP1, CRHR1, LRP5, TNFRSF11A, SOX6, SP7, MEPE, FOXL1, DCDC1, AKAP11, TNFRSF11B, SPTBN1, ZBTB40, HDAC5, WLS
Column: nihms-145793.nxml--Unnamed_5
Caption: 20 regions containing markers associated with LS- and FN-BMD at GWS are presented in **Table 1**  Top genome-wide significant markers of the 20 loci associated at GWS with lumbar spine and/or femoral neck BMDClosestGeneGPR177CTNNB1MEF2CSTARD3NLFLJ42280DCDC5SOX6FOXL1CRHR1SPTBN1MEPEARHGAP1HDAC5ZBTB40ESR1C6orf97TNFRSF11BLRP5SP7AKAP11TNFRSF11A

Paper: PMC2783489
